Paper: PMC3278922 (part 12 of 18)
Gene lists read by software from the paper's tables and supplementary files (Rummagene). Names were converted to human gene symbols, whatever the organism studied; row order is not kept.

Column: srep00264-s3.xls-Supplementary_File_09-Gene_symbol
Caption: Supplementary InformationSupplementary_Datafiles_excelsheets
Genes (2236): GSTM2, NKAIN1, PNKP, SRSF9, NME6, CDC27, RSPH1, ANKS3, DAPK3, TRIR, EIF4EBP3, KANK2, MTHFS, C1orf35, PCED1A, TMEM102, CALHM2, PIGH, SELENON, TLNRD1, CHST15, TIMM50, SARAF, RTN4RL1, MAPK3, TDRD5, RPP14, DNLZ, SPRYD3, ACP2, ERBB2, ST6GALNAC2, ARHGAP35, RRAS, C20orf96, RARA, IYD, AMZ2, PABIR3, PRRG4, ACTR5, CC2D2A, AKR1C3, SNRNP25, NUPR1, STX2, GNPTG, ITK, SHFL, DISC1, PAFAH1B3, TTC13, TMEM101, PPT1, SMIM29, KLHL23, FGD3, MZT2A, BCAS2, GNPDA2, BCL7C, LDLRAD3, TCTN2, RNF215, ZNF689, TEF, TMEM39B, LYPLAL1, CNTLN, CAP2, SLC35E2B, AAAS, GPR108, MOAP1, UBE2B, MRPL57, CLU, SAMD8, IPPK, FOLH1, RNF187, NME4, FCGRT, IPO5, SIX1, ZCCHC3, ANKEF1, SPOPL, AURKAIP1, PROCR, KIF3B, DMAC1, BRCA2, MTREX, CINP, RAB3GAP1, PAQR4, TCEAL1, EZH1, ZBTB2, TMEM91, GLS2, VASH1, ZNF593, DNAJC14, KIF23, DHDDS, CHKB, SETMAR, DNAJC4, MYL5, ACVR1B, ZNF90, SMOC2, GRIPAP1, FEM1A, IFT46, SYMPK, PABPC1L, MDP1, NAA38, DLG5, CHAD, SLC61A1, ARRDC3, MVP, RPS19BP1, FLYWCH2, DEXI, STK25, TIE1, ATG101, ATP10D, TTLL1, CA12, TSKU, FUT8, HACD4, WDSUB1, CCDC28A, GPATCH3, TM6SF1, ZNF644, SDHAF4, EMC7, TMEM222, CRELD1, CNPY2, MXD4, KLHDC2, PDRG1, PGBD1, METRN, WEE1, GTF2I, RHOBTB1, NUAK1, PFDN6, LMNB1, GRHL1, RAB7A, ARFGAP2, CMTM8, NMRK1, IFT81, C4A, HPN, ST6GALNAC6, IMPACT, CCND1, SIX5, FITM2, TMEM44, DHRS1, SH3BGRL, OCIAD1, P4HA3, ARMC5, RND1, ABAT, DNAJC25, HAGHL, SSH3, WBP1, STARD3, DDX55, RANGRF, KRT7, CROT, AHCYL1, FRG1, RTN4IP1, MBD3, CD99L2, TMEM187, ELP1, PDPN, PSMD9, TMEM205, DRC3, BRINP3, ERBB3, RASSF5, TBC1D14, MRPS26, COLEC12, PLCG2, DENND6B, MINDY2, GAL3ST4, KYAT3, DRC9, SUPT5H, FCSK, CHMP5, RABL6, FRS2, FAM174A, VTI1B, BCKDHB, POFUT1, ARL13B, MIGA1, KIF3A, UBXN11, GTF2H2C, FRAT1, VPS29, BTBD10, TMEM234, DAAM2, COMP, SVBP, BTBD19, MFAP1, CHID1, DENND3, ALKBH7, HERC1, ARL17B, RAB35, CALCOCO1, BBS4, MYDGF, DIP2C, MICU1, AUTS2, CDKN2C, COX18, SNX9, UBL7, CD34, RMDN3, SYTL4, ZNHIT2, RAC3, FSTL3, ASTN2, ABLIM3, FOSL2, TFE3, LRRC47, CNOT1, NDUFB8, PRR4, AHI1, TMEM186, GPRC5A, FAM110B, IKZF1, PSAT1, LYRM9, ZKSCAN4, TXNDC15, NAT14, BOD1, WNK4, TTK, DCAF11, HPGD, RESF1, PYM1, C5orf15, ALKBH2, H2BC26, LTBP3, ABCC4, MUC16, GDPGP1, NAV3, HECTD3, AMDHD2, FDXR, URGCP, RNF7, RPL22, BNIP3L, ZC3H10, HPS6, SLC44A4, H3C11, UNC45A, ZNF324, RASSF1, SLC30A4, EFNA4, CCDC12, VCF1, CHD7, VAMP2, WDR35, TCEAL4, TM2D1, CDC50B, GUSB, C18orf32, VMA22, FN3KRP, NABP2, VKORC1, BMPR2, COPRS, CAPN8, MLPH, ELP3, RAD50, P2RY10, PDIK1L, PYHIN1, ZNF441, SH3BP2, ABHD3, CCDC163, ELF5, ZBTB3, FXR2, ATG16L2, SNX18, SYNPO, ARL6, TRIM8, BMERB1, AMMECR1, UTP3, MDH1B, NEURL1, GALNT6, SULF2, KAT8, SLC16A6, TMC4, POLM, SLC27A3, METTL21A, MAPT, MLLT1, SLC4A8, LY75, COPS7A, IFT88, MTFR1, OGFOD3, PXDN, GAMT, H2AJ, PRAF2, NT5C3B, SPTY2D1, NACA2, TWF2, TMEM94, OS9, CNEP1R1, ZNF768, LYPD6, SUOX, PPP6R2, VSIG10, FGFR1, TSPAN31, MED13L, CCDC28B, UBIAD1, SOWAHC, SLC7A8, GLRB, STAT6, MCRIP1, ZFAND6, MDM2, RABEP1, RETREG2, FBXO21, TTC39A, LZIC, HSD3B7, MAEA, UTP14A, BAP1, DNAI4, RETREG1, CSAD, ZNF557, COQ8B, TMEM125, TRAF7, BCL11A, OVCA2, FANCB, FURIN, CASKIN2, NIPAL3, NCSTN, PANK4, ZNF568, CREB5, EOLA2, PBX1, MYO1C, ZNF395, PNISR, TLE3, LIAS, DDHD2, TPRG1L, SLC5A3, POLD1, PRKAR1A, LAMA3, GTF2H3, AGBL5, MAST4, FAM76A, LOXL3, TRAPPC3, TAPT1, CANT1, USP3, FAM161B, CYB5R1, DNAL4, SFXN2, MPPE1, TBC1D7, ABCA3, LRRC57, EPHX4, HIGD2A, FAM221A, MMP7, NFX1, H1-10, RHOA, SLC46A1, YPEL3, LYRM2, CYTH2, ZNF397, ZNF580, CTSF, JUN, CCNE1, FAM50A, IKZF5, CDK7, RAB11FIP5, PISD, INTU, NUBP2, PTMS, DGCR2, ATP5IF1, NUDT2, ATXN10, ZMAT2, BAG1, PEX5, RNF24, ESYT1, HNRNPUL2, PREX1, DGCR6L, NPHP3, LYN, PEX11G, RAB21, LONRF2, SUGCT, TSLIG2, NEIL2, PNRC1, PODN, CUTA, CYTIP, VPS25, CCS, SCRN3, DNAJC1, CLCN5, NUDT9, BIN3, HCAR1, TFF3, IGFBP2, FNIP1, GLUL, MRPS34, SCCPDH, RFC3, SPATA17, GOLPH3L, PPP1R37, EOGT, CUEDC2, EMC4, HEXIM2, ACER2, TFAP4, FAM174C, SPHK2, B4GALNT4, ZBTB4, TDRKH, NME5, CRYL1, KLHL42, MNMIP1, ERP29, GJA1, E4F1, TXNL4A, ZCCHC24, JAK3, ORAI3, RABL2B, RNF14, ZNF552, SMDT1, SERPINB6, ITGB5, GGA2, GRAMD1A, KCTD2, AMFR, NPDC1, CDK5, MTMR10, PPFIBP2, ZC3H12C, MED6, CIAO3, EAPP, MBOAT1, MTCP1, ZFAND4, RELL1, GRK5, CD180, ZNF358, ZNF581, CCPG1, HAGH, PRR13, RAB13, SLC35A4, JCHAIN, MS4A1, SCNM1, ZNF44, DUT, ACOT1, NGRN, SLC48A1, UBTD2, MKNK1, PDE7A, STK38L, PDGFRL, CX3CL1, KLHDC9, DLC1, MAPK6, WDR45B, ERICH1, MST1, CBX7, H3-5, INPP5K, AMN1, EID2, HOOK1, ANXA9, RSL1D1, LRSAM1, CETN3, PRDX5, PCIF1, TRIM56, IGSF8, DCAKD, C1orf198, BLOC1S4, S100A8, FAM222B, BHLHE40, ELMO1, PPP1R26, TMEM230, PPP2R5B, HDHD5, LRG1, SCAF4, KCNK15, PCOLCE, TNFRSF17, AMIGO2, CRADD, MRPS18A, MCRS1, CDKN2B, TBC1D13, MT1E, CLCN7, GAK, FAAH2, KDM6A, ZWILCH, CPLX1, NUFIP2, BANF1, FBXO36, PCGF1, ORAI2, RRAGA, NME3, AP1AR, MREG, DTX3, ZBTB47, PGAP3, VPS4B, METRNL, CDK20, OCEL1, TMEM170B, GASK1B, WNT9A, AGR2, CARHSP1, SURF1, SLU7, KIF18A, PROSER1, P3H4, RNF167, LPIN3, DCTN2, COA3, CPEB2, CCDC159, C15orf40, EXD2, ANKRD6, FIBP, TAB1, BAG4, ZNF487, PPCS, NELFA, RRM2, ANKRD11, CRELD2, LSM12, SLC30A9, AIRIM, DNAJB2, WDR90, FGFR3, KCNA3, NFU1, FECH, SLC39A9, MACIR, IFT38, SMARCE1, VDAC3, SAMD13, MAN2C1, KATNIP, GTF3C5, SLC7A6, HEMK1, CYP4B1, STOML1, WDR13, RUFY2, FAH, DUS1L, HMGN5, BCL2L12, CCDC78, LANCL1, NUDT12, ADPRS, A4GALT, LRP2, MYL6B, XAB2, C1orf21, SMIM11, KRT10, SACK1B, MOSPD3, LSG1, HDAC3, TNK2, SMARCC2, TMEM144, SERINC3, NFE2L1, FAM185A, PTPN18, ZBED8L, GPATCH11, APBB3, CYP20A1, NENF, WFDC2, RILPL1, EOLA1, NUDT16, BBC3, IFITM3, ANGPTL2, ALAD, RICTOR, CHRNA9, DOLK, SFXN5, MIEN1, MYG1, HERPUD1, ACADSB, CDK12, EFS, ELN, SLC35D2, CEP290, TM2D2, CXCR6, GABARAPL1, GATA3, TMEM42, CIMAP3, PHETA2, PTGES, ZNF584, MUL1, SMPD1, ALG14, ARFIP2, ZNF836, RGS11, ZNF567, MAP7D1, CLN5, TUBGCP6, C1orf216, ZSWIM8, FUZ, DNAAF19, COQ6, UBE2H, YIF1B, OAS1, HOMEZ, TEX10, ALG10B, SLC25A13, TMEM54, CCNB2, ATG4D, SORD, GRB2, ZNF304, RXRA, STK11, KDM7A, CDKN1A, SPSB3, TMEM179B, AP1M2, REPS2, TRERF1, IL6ST, CDK11A, ERCC6L, ATP6V0A1, MXRA7, BMP8B, RAI2, FARP2, DNAJB12, DTWD1, PRXL2A, PLPP5, ARMCX2, FLYWCH1, METTL23, ACIN1, ZBTB21, TSPAN3, CAPRIN2, DNALI1, MAU2, ALG12, CLK1, MACROD1, CCDC24, AGR3, CD38, TCEAL3, CKAP2, LAMB2, KATNAL1, DDX54, SLC27A4, C2orf76, IKBKB, TMEM141, RMI1, ARNT2, PIM3, TBC1D9, RBP7, RHOT2, DACH1, MMP11, PLEKHA4, SLC22A5, IRS1, FBXO25, SCO2, CRYZ, CHCHD1, TMEM107, ZNF688, PXYLP1, SLC26A11, MLST8, SAV1, PICK1, KCTD3, RPS6KA6, PAQR7, NRK, RPL36, LENG1, MRPL53, SAT2, YPEL1, KCTD13, RDH11, ERF, CCDC102B, SH3GL1, LYRM7, PCBD1, SRGAP1, WDR54, GPS2, DHX16, LPCAT4, LBR, ZXDB, TMEM9B, ASAH1, MAGED2, CDON, ECHDC1, MINDY1, MZT2B, DNMBP, ST8SIA6, SLC25A43, GOLM1, PAM16, IER3IP1, MYCL, CGRRF1, PXMP2, AFF4, PRDM1, RAB8A, PAGR1, ZNF205, TPPP3, CYB5D2, CHMP6, TATDN3, AP2B1, EXD3, NR2C2AP, DPF2, MAPDA, GJD3, FAM204A, ZSWIM1, CFAP36, UBE2J2, AXIN2, PARD6B, MRFAP1L1, MYO5C, MEN1, IRF9, PROM1, SH3BGR, TMEM128, IK, PLAAT5, ZFTRAF1, GTF2IRD2B, BCAR3, MAN2B2, CENPI, ZNF587, C9orf85, RSRP1, CHMP2A, SH3BGRL3, PTGES2, EVA1C, MEAF6, PIGR, VPS18, TMEM129, SIRT2, UGDH, SLC27A2, COPS9, PIK3R1, HMGCL, CACNA2D1, TUBG1, CXCR4, ARMC7, HAAO, GNB1L, SCRN2, LLPH, BEND3, MRPL16, ZNF483, SALL2, GKAP1, CCDC43, G6PC3, IGF1R, ETF1, LAD1, USF2, CHST10, NINJ1, BMPR1B, SLC4A7, LRCH3, DGAT1, BABAM1, MTUS1, USP35, PER3, NCOA5, FBXW4, BLCAP, ADORA1, ARL3, SNX4, RAB5C, JMJD8, PEX16, GPN3, BTD, CCDC85B, ELP2, HLA-DRB1, CAMLG, EMP2, SNX7, HFE, FOXO4, PEX11A, ZNF579, WDR55, TMEM9, GOLM2, MCAT, RMND5B, RERG, PPM1M, ZNF446, PRKRIP1, FLNB, ELAPOR2, TESMIN, MAX, GLYR1, SMIM14, SEL1L3, MRFAP1, CCDC149, TINF2, SLFN13, P2RX4, FAM219A, PKN1, TXNDC16, ZNRF3, GRWD1, DCUN1D3, HHAT, USP30, IL11RA, RAD54L2, MTX2, B3GALT6, GTF2E2, GTF2IRD2, PHLDB1, FBXW8, PGM5, RARG, KLF10, POLD4, SLITRK6, TBC1D25, PTPRA, TNIP2, FAM89B, SAR1B, DNAJC19, FCRL5, FAAP100, IRF2BPL, C11orf68, UROD, SLC7A2, IFI35, PMM1, USE1, SH2B1, ARL1, RFNG, ZFYVE27, SPEN, CHMP4B, EVL, PLEKHG5, BNIPL, TMED4, AK3, PGS1, PARK7, TTC8, CCDC74A, STK16, LZTS2, SCIN, HADH, FAM114A1, MSI2, DCAF16, TAMALIN, ALYREF, HEXD, CLCN6, NOP14, CD52, CES4A, APBB1, PCDHGC3, CCDC126, SYDE2, ASL, SMPD4, CYBC1, GLI3, GPR18, HORMAD1, WSB2, TSPAN13, ARLN, ALKBH6, DPCD, MED17, DGKQ, TNS2, IVD, GSTT2, C5orf24, JDP2, RGS3, CDK6, CASP10, CYB561D2, RARB, FGFR2, USP6NL, WFS1, CCDC61, GFRA1, DCAF10, PEBP1, CLEC11A, GPR137, FBXO44, SEMA4F, SLC68A1, CNPPD1, NOMO1, ETV4, GINM1, ATRNL1, RAPGEF5, C10orf88, SPATA18, FBXO8, SUMF2, TSG101, FBXO10, ZNF79, ZNF516, DHX58, PIGV, RUFY1, TRIM5, DCPH1, ZNF174, HIF1A, ATPAF1, TFCP2L1, MORN1, UBXN6, SGK3, TM2D3, GANAB, SLC39A13, RAB33B, PURA, WDR31, ZNF513, BUB3, CXXC1, TRIM52, BRK1, DMAC2L, DYNC1I2, DBF4, CLEC2D, ARHGAP25, MPND, NBR1, C3orf18, PLGRKT, TLR6, SPOUT1, RIMS4, VIPR1, COASY, IFIT1, GJC3, RUNDC1, TRIM36, HSD17B4, MAVS, PRRT3, RAB17, TMEM106C, MPV17L, BFAR, TLDC2, BBIP1, FKBP8, RABEPK, INAFM1, PRSS23, MPP2, FNTB, BBS2, DCTN4, RPS27L, TMEM45B, LAYN, CHRD, EDF1, BCKDHA, SELENBP1, DHPS, POU2AF1, FIS1, PPP1R15A, TRAPPC4, NAT1, LCMT2, GLCCI1, PRMT5, PLA2G6, THAP7, SMIM12, ELP6, TIMM13, RETREG3, RPF1, PRIM2, POLI, ATG5, CXCL8, ARL8A, CCSER1, TUBE1, HEXIM1, AGTRAP, RALBP1, RNF20, ABHD14A, CLSTN2, ZNF160, OVOL2, SUGT1, PPP1R1B, EMC3, USP20, NUDC, NOTCH1, TPBG, CCNJ, PHF7, MARVELD1, IRS2, PAXBP1, COX7B, STOM, CDKN2D, MR1, BCAT2, UTP14C, UBE2F, C4orf36, ARHGEF5, PDE1A, SIAH2, FLOT1, TBL3, MRPL10, EEF2, CSNK1G3, CERS5, ZNF668, NUP155, LETMD1, NMNAT1, PRRC2C, NXPH3, NHP2, ZNF740, ZFP36L2, BSDC1, ADAMTS15, QPCTL, AIP, FAM177A1, CST3, LYPD6B, TEAD1, MFSD2A, ZNF239, BCL2L2, DDAH2, TENT4A, TENT5B, ZNF181, TRIM41, CELSR2, C11orf52, BBOF1, NUP93, NPNT, UNC119B, AHCYL2, CDK9, RPS8, PYGO2, AHR, PYCARD, ZNF703, DHRS4, PALM, PIGT, GADD45B, ZNF524, ETNK2, IRX5, MIGA2, GNS, SRRM5, DYNC2LI1, LAMTOR3, CD2BP2, RFK, CSNK1A1, PYCR2, EML4, FAM86B1, IFI6, BCL2, TCTA, RTF2, DECR2, RASEF, CIC, SLC30A8, CDCA7, SEMA3F, H4C6, DVL1, FAM171B, EPOP, HDDC3, IFT70A, VPS26B, NSUN4, JAML, ING4, MED25, CCDC170, COX8A, LDB1, IFT52, INPP5D, GUF1, ADGRB2, DNASE1L1, COPG2, SLAMF7, RAB6C, PMVK, SMARCA1, DDI2, ATL3, EME2, ARMCX1, ARHGEF37, CELSR1, EFCAB13, HPGDS, CPLANE2, ZNF444, MTHFR, IGFBP4, EFHD1, ALDH6A1, JMJD7, AZGP1, POFUT4, EFNA5, STK36, BKGD, NMNAT3, TMEM259, IFT122, CGN, C1orf210, IGFBP5, TRAK1, TELO2, ASB7, PRKCD, DNAL1, FAM47E, GSDMD, RITA1, TOGARAM1, NSMCE1, CNKSR1, RHOB, QDPR, FAABTP, ACYP1, PLAC8, ARAP1, BLOC1S5, MTERF1, TMEM184C, NHERF1, DYNC2H1, XTBD1, TWSG1, MKNK2, TMEM50B, FBP1, PPP3CB, GDAP1, PEX7, MCRIP2, GTF2H5, C10orf95, CARF, ZKSCAN7, CYBRD1, SMN1, RNF126, MICOS13, FAM120AOS, NF2, PIERCE1, WBP1L, ATAD3C, UQCC3, STRN4, LGALS1, ASPSCR1, TMEM115, XRCC1, FNDC4, CRAMP1, CISD2, LPXN, PTPMT1, SLC7A5, ZNF83, OSCP1, IFI27L2, ZNF776, BCS1L, PLAAT3, ABCG1, ARPIN-AP3S2, ITGBL1, PTK7, DOP1A, SYS1, FAHD1, POMGNT1, GCDH, NDOR1, SNRNP35, ZFYVE19, EIF2D, SDC4, MTMR7, C6orf47, EIF4B, GNB1, CST9, TTC36, GLT8D1, PEA15, FAM162A, SDF2L1, ERLIN2, TMEM67, ZNF783, MARVELD2, RPL21, ITGA4, ABTB1, UBR4, ZNF619, DDX51, ADCY6, SYNJ2BP, CBX4, ASPM, MRPL24, E2F3, GFER, CASZ1, CD9, SRR, ESRRA, ERBB4, CDIPT, ATP13A4, SGTA, ZNF629, ZNF396, BTBD1, NANS, KAT5, SLC24A3, MIF4GD, GNAI1, DNTTIP1, ARAP2, FBLN1, CCDC74B, PLA2G12A, RALGPS1, RAB30, NKX2-3, SURF2, KLF13, EGFLAM, RNASEL, TMEM181, FSD1L, CROCC, ZNF692, COQ4, LNX1, RPP25L, ACTR10, MUCL1, EIF5B, DDX23, TECR, ZNF814, NCBP2, UBOX5, DXO, SLC25A25, VAT1, HCFC2, TTPAL, GSTM4, TBCB, PSMC6, RNF170, HGD, PLD1, FMN1, KIFBP, CCDC137, STK32B, RAB28, MPDZ, BLOC1S1, INO80E, AFF3, CNOT8, DNAJC12, TRAPPC1, DCTN3, NDUFA12, RPS29, UBXN1, MED11, HS6ST1, USP33, NDUFB10, STK3, ZFYVE1, PEX10, S100A9, IDUA, HOXC6, ARHGEF35, NOAZFP, ZNF785, MATN3, MECR, TRIM67, NOTCH2, VLDLR, COTL1, SERF1B, MAPRE3, SMIM19, UBALD1, SHISA4, POLL, PCSK6, REX1BD, SLFN5, TXN2, METTL2B, WASF3, THRAP3, TUBG2, GPX1, APH1B, HSD17B6, AAMP, MANBAL, NAB2, KTN1, CCDC71, ANXA11, DUSP14, FZD8, RHOC, IFT54, FNIP2, SLC27A1, DYNLT3, GPAT4, SOCS2, UNKL, TPRG1, SOX12, TCEAL9, TRIM23, PGPEP1, CZIB, HACL1, ELAPOR1, EXOSC5, ABHD17A, MPHOSPH8, FKBP2, KCTD17, C4B, SIGIRR, COG7, GSE1, CYB5D1, NUDCD2, TREX1, GTF3A, STXBP2, UQCC4, PPP1R14C, PIH1D1, POP5, SAP30BP, H3C1, URM1, SRSF4, ZC3H7B, SYNE4, LCMT1, DNASE2, SH3BP5, ITPR1, NICN1, CACTIN, EID1, ST7L, TP53I13, IDNK, GDF15, TSPAN5, NDUFAF1, SGCB, NDUFA5, ANO1, HACD3, KIAA2013, EFHC1, ZNF585B, IL20RA, SERPINI1, ZNF287, PAFAH2, TBC1D10A, NCDN, ATXN7L3, PIGB, SART1, AKR7A2, GLUD1, RAMP1, MICALL2, SPR, HIRIP3, HRAS, EEIG1, NTAN1, MAPK8IP3, KMO, BORCS7, THBS1, SSNA1, PDZK1, SLC29A3, IPO13, OAZ1, RHBDF1, SIRT6, CHTF18, SIX2, B3GAT3, WASHC1, NDUFA8, IFT57, ACACB, ZNF486, MTRFR, ADIRF, PLEKHH3, PSEN2, MRPL20, SWI5, ZFP69, SKP2, CBY1, ANAPC16, ANKZF1, CDK5RAP3, CNTROB, SUSD3, NRSN2, JOSD2, CCDC117, DMAP1, BAD, ATL1, SLC19A2, PNMA1, PGAP1, BPGM, CMBL, POT1, KLF15, ECSIT, PDE4D, TTC12, ZFAND2B, CCDC57, COPZ2, DMWD, NUP62, BAX, TMEM219, GTF2F1, TRIM45, YJU2, OSBPL1A, NUCB2, NMT1, ERAP1, CIITA, PADI2, CCDC183, HSD17B8, TRIAP1, ZNF141, TP53I3, YIF1A, MRPS18C, ARMC9, STUB1, RAB5B, CRTAP, ILDR1, SCUBE2, PNKD, FBXL2, UBE2K, ASH2L, EFEMP2, PARP15, CCDC30, COXFA4L3, ITPK1, CAVIN1, MRPL49, SNUPN, PEX12, TMUB2, ZNF93, VGLL1, KLHDC8B, FSIP1, HIVEP3, C1orf226, PHLDB3, ASB13, RAB40C, MEGF8, PIM2, ZNG1E, ZNF737, AXL, SERINC2, KLHL12, HNRNPA0, RBCK1, GTF2H2, SLC66A2, GRB7, CDPF1, MTARC2, XPC, SPOCK1, KYNU, PNPO, CBL, GPR174, ASCC3, CCR2, ZNF329, NDUFA13, CD63, VPS28, PRSS8, ZNF428, MYB, PKIB, STK11IP, SLC25A20, PHACTR1, AMT, DHRS7, RALGAPA2, ROGDI, STBD1, SNRNP70, GATB, DNAJC18, MET, EML3, RFX7, MIB2, FAR1, RASSF4, PTPN2, ZCCHC10, NR1H2, ISG15, ATXN3, CFD, KDSR, GSTK1, HAUS1, CARD19, DRC8, LDLRAD4, MRPS14, OTUD7B, DHRS12, INTS12, ATP5MC2, KMT5C, GABRP, KLRB1, HMGA1, GOLGA7, ZMYND10, GNA11, CEP20, TRIM32, FRMD8, LMO2, AIFM2, SDF4, ATG2A, MGMT, ZNF320, EYA2, ECHDC2, HMMR, MED18, CERCAM, DNHD1, QNG1, HDAC11, OXLD1, FBXL7, RHPN1, CPA4, ARSG, ECI2, TMEM50A, ZNF337, WAC, ZNF830, CAMTA1, ARHGEF10, TREM2, MAGED1, RARRES2, TUSC1, KIAA0319L, SMN2, ECI1, KBTBD3, MPC2, ZNF517, CYSTM1, ZG16B, FBXO2, FBXW9, ELOVL2, INHBA, CHCHD5, HEXB, GADD45A, CFAP69, SLC39A6, H1-0, RANBP3, PHF13, ZNF875, FADS2, HK1, KIAA1191, TRIM22, COQ7, CETN2, UQCC2, COL8A2, FMO3, CGA, PNRC2, NRARP, AP5S1, ZNF766, CNPY3, GLRX5, AKIP1, ATG13, INTS6L, BEX3, SNAP29, NDP, SPIN2B, LIN37, CAPN15, RETSAT, F8, KIF12, FKBP10, CCDC106, ANKRD13D, NAA40, KIFC2, ZBTB7A, CIRSR, CAPZA1, SERINC1, STX8, NUCB1, CDC23, PRRG2, TMEM223, N4BP3, ZNF219, LMF2, ANAPC11, LETM2, NUDT16L1, IL1RN, CEP128, DDAH1, MACROD2, NDUFB6, PCYOX1L, PLA2G4A, ZER1, DYNLRB1, CORO2A, MYADM, TRIM35, THOC6, LETM1, STX5, HCFC1R1, PGR, MPV17, ZNF415, BLVRA, SIRT7, PAIP2, VMAC, LEPROT, NUDT18, TMEM26, SLC1A2, MEGF9, HNRNPCL1, C14orf93, PLCD4, NAT9, HSD17B14, SMUG1, TOR1B, CIPC, DMXL2, VPS39, GATAD1, PLEKHA3, ZNF684, PPP2R3B, CASP6, C12orf57, ZNF787, KAT2A, FBXL17, THADA, ZNF430, LIN52, ARHGEF6, NAPA, LRRC45, ANKRD42, ZCCHC17, C9orf78, TMBIM4, DDB2, GLTP, TMBIM6, RASSF8, ZNF829, CCDC34, NFATC4, PRR15, MORN4, CENPP, PXMP4, GRPR, PKIG, EIF4A3, BSPRY, SIPA1L2, DPP7, MTMR11, PCBD2, SLC35A3, CCN5, HEBP1, WDR47, NECTIN1, EHBP1L1, STX4, PNPLA2, ZMAT5, CIB1, AIG1, TMEM80, SOX11, MAP1LC3B, NT5C, IFT140, HDAC5, SNX15, ARL16, IFT43, ESR1, DUSP6, SLC39A3, RILPL2, EXTL2, ZBTB48, OTUD5, AK1, CDKN2A, ANTKMT, SRSF5, MICAL3, GREB1, TFF1, EML2, ZNF839, PLEKHJ1, KCTD21, NFKBIL1, COQ10A, SEC24C, KIF5C, GSTT2B, HSDL2, OBSL1, EIF3I, LRPAP1, NINL, GMPR2, NFATC3, ZMYND11, MRI1, PHOSPHO2, KDM4B, VPS16, RXYLT1, ATP6V0E1, PHB2, DHRS4L2, SESN2, TAOK2, KRT19, AKR7A3, ISOC2, SCN1B, TUSC2, NSD3, TBX3, ACBD4, TCEA3, RNF145, IRF2BP1, UGCG, ZBTB22, SDR39U1, SCYL1, STPG1, GLUD2, CDKL1, C1orf122, HOOK2, SRI, APMAP, SMIM15, SNX2, DCUN1D2, CCDC141, RAB2B, NECTIN2, GAS6, SUPT20H, ABHD2, NAA60, NFKBIB, STC2, ANKLE2, ELOF1, KIF13A, FAAH, CFAP410, PDLIM2, BOLA1, SYBU, TMEM200B, HSPA4L, ACADS, CLBA1, SERF1A, RFC1, NEK9, FAM241A, CD302, RREB1, RTTN, ARL5B, NECAB3, SLC35D1, SIRPA, SPAG16, TBC1D16, LMO4, SFXN3, PLPBP, WDR83, YEATS4, ARHGEF40, TNIP1, MCOLN1, GPC1, MLEC, SLC15A2, PMPCB, PTGR2, KIAA0232, LMLN, TMUB1, SORBS3, TUBA1A, ZBTB45, SLC39A11, ZNG1F, APPL2, PARP3, RPL41, SPIN3, DCTN6, LMX1B, ADAMTS9, ZNF543, ZNF747, SNRPN, CENATAC, TBCA, SLC30A5, TMEM203, RHNO1, MBD5, CERS6, ULK2, PPP1R3C, MBD1, NDUFAF8, RNF135, ZBED1, ENGASE, TRPS1, THSD4, ACBD6, ABRAXAS1, CAPG, SLC60A2, RAD51D, NDFIP1, MOCS2, GPR22, CLGN, ZNF417, DOHH, HLA-DQA2, KGD4, CCDC91, MED29, AHNAK, SYT11, H2BC18, CNOT6L, DPP4, TTC9C, NDUFA11, CALM3, RAMP2, PINK1, SGSM2, RNF25, NSA2, LRRC8C, KCTD11, NDUFC2, NISCH, GPKOW, TIMP3, GMPPA, EEF1AKMT1, L3MBTL1, HSPBP1, NOP53, FAM234B, RPAIN, EHD2, COX7A1, RABL2A, BLM, PMAIP1, PPP4C, TNFSF4, FABP3, RASA4, TBC1D17

Column: srep00264-s3.xls-Supplementary_File_10-HGNC_symbol
Caption: Supplementary InformationSupplementary_Datafiles_excelsheets
Genes (930): ZMIZ1, SCOC, SMAP2, TMEM9, SLC38A1, ZNF350, ZIM2, SPCS1, PRR15L, TBC1D2B, TANK, RIOK2, PRR11, ZNF506, BMS1, TMEM127, TFAP2A, UQCC1, TLE3, GCSH, LNX2, RAB3D, PPP2R5A, PGP, SLC41A2, AKIRIN2, KLF5, CUL2, AVEN, MMP9, PLAAT2, GPT2, PDIK1L, CSPG4, METTL1, RMDN1, CAB39L, UROS, ENTPD1, TREM1, TSKU, TNFRSF11A, C1orf115, TYMS, MFAP3L, SLC35F6, SYTL1, MED24, H1-1, IDO1, GOLGA3, FNDC3B, ETS1, ADCY9, ZNF468, LUC7L3, PARD6B, AGO2, MARCHF2, TPX2, PTEN, CSNK1D, TRPM4, MGAT3, DUSP1, BIN2, PRDX4, TRIB3, CASP8AP2, ISCA1, MTHFD2L, BBX, STK39, CFAP36, ESYT2, TMEM254, KLC2, BUB3, PPP1R3D, ZNF765, CKS1B, SERPING1, ITGB7, HLA-DMB, OARD1, FOXP1, RAD51AP1, BACE2, LMAN2L, SPARCL1, COL2A1, ZYX, PODN, BCCIP, ATOSA, LPIN1, MCM4, SLFN11, GBP5, FAT2, LETM1, PITPNA, PPP1R7, SFXN4, ERI2, GNAQ, RFC4, AKT1, KANSL3, TLE1, ZNF558, OXCT1, VPS37C, VASN, SCGB1D2, ALG13, PIK3R1, HEATR5B, IDH3G, DPP7, SGSM2, SLC1A4, PUM2, ANKHD1, PRLR, CREB3L4, RPS6KA3, PABPC3, EIF2B1, HYCC1, PTX3, ABHD15, TMEM8B, CD44, CDC42, ALG1, DEGS2, KRT23, ARMC9, MPHOSPH6, SLA, PARK7, MSANTD4, ZNRF1, CALML5, MTMR14, LMO4, EPB41L2, KITLG, PRKAR1A, AR, DLGAP5, KRT6A, RNF40, MLPH, ZNF14, B3GNT5, CIAO1, CBFB, ACOT9, LCP1, LGALS3BP, C6orf120, RPL31, GAN, TMEM161B, PCBP4, TGFB3, THRA, MTRES1, BCL2L1, JARID2, PCDHB2, MRPL15, PDK2, HCAR1, CXCL10, H2AC8, SNX15, YAP1, EXOC7, ADAM17, BAG3, TMEM50A, C17orf75, SLAMF8, NPM1, REPS2, TGS1, TSLIG3B, ZNF586, TASP1, KIFC1, TBCE, PEX19, CALHM6, PVR, TMEM116, FANCF, CYFIP1, SH3GLB2, CENPW, GASK1B, SMARCA4, ARNT, TAPT1, COL14A1, ITGA3, TUSC2, ZNF234, EVA1A, SERPINB1, SERINC2, KRT81, AMFR, UAP1, ABCD3, CCDC125, VPS8, MIDN, PIP4K2C, TP53BP2, UBE3A, YIPF3, LLGL1, TPSAB1, PRRC2A, NAGLU, SLC11A2, LTAP1, HIP1, DPY30, FBXO32, TRIP13, PLIN1, INSR, C1GALT1, PKP1, XPC, ASB7, EEA1, SIPA1L2, SCAMP4, GABRP, ESM1, SLC30A8, ZSWIM4, CPA3, RNF8, FUCA1, ARSA, TAP1, DSCC1, SCP2, EIF2A, PPP1CB, NFIA, GTF2I, CCR2, BIK, KIF1B, ZNF613, RAB4B, S100A8, VAV3, CRACDL, ATP2A3, GLYATL2, MMP16, CAPRIN1, PDE8A, IL2RG, RNF10, ADIPOR1, NKAP, TRIM37, NR4A1, CLEC7A, IRF1, TOP1MT, SF3B1, SLPI, DHRS7B, LAMTOR2, ATG16L1, IL13RA1, EIF3F, LPP, OCRL, ADH1B, MYO1G, CIART, LGALS1, KLHL22, PRDX2, SRPK2, BLVRB, EGFR, ALDH2, DPH6, ARPP19, CBLB, SKA2, DDX17, AP1G2, FOXO3, EXOSC3, GBP1, MEAK7, CRIP1, ICA1, ANKS1A, NADK2, ACSS3, EMC4, ACTR3B, XPO5, ERGIC1, F2RL2, NUMB, SARAF, OCLN, HLA-DRA, MTURN, SDSL, CDS1, ETAA1, UBE2D3, ZNF226, ASAP3, ZFP3, ERCC6L2, PLEC, NEK2, VEZT, TAP2, MFSD8, EGLN2, FBXO8, WIPF2, MPZL3, PATZ1, STAT3, TUBB3, TRIM16, SKIC8, CENPN, SHMT1, CCND2, SKA3, SLC34A2, PLEKHF2, PLAAT4, MDM2, RNPEP, CUEDC1, ST8SIA4, ZNF493, ELOVL5, LLGL2, CCNL2, AMDHD2, NFIL3, GLCE, AFF3, DUSP5, ASS1, SPATA2, NFIX, CASP7, MX2, TAMM41, FUNDC1, S100PBP, AKR7A2, ETS2, KLK7, CHML, ABCA3, PRNP, ZNF75D, GSR, ARFGEF3, PFAS, STEAP4, NTHL1, METTL8, CDKN2AIP, UGT8, MORC4, ZNF440, SENP1, H2BC11, ATRN, MPDU1, SLC16A3, HOMER2, SLC39A7, AVL9, CILP, KLHL24, PADI2, ASCL2, ZFYVE9, ZNF12, PTPN14, CDCA2, HEATR6, CDCA7, COX11, C3orf52, PGCKA1, TIMM23B, NUDT4, KLC4, IFI27, MRPL27, RHBDD2, PFDN6, TVP23B, SH3GLB1, COL27A1, LRRC40, MISP, RARRES1, LMNA, SCARF2, LRP6, ANP32E, SRCAP, LIN7A, CCN1, ALDH1A1, PDCD1LG2, FLCN, CDH2, LRIG1, SERPINB6, UBFD1, MIA, SDS, TMA7, TMEM205, SRARP, ECD, EMC10, SLC25A17, SMCR8, SYT17, NFYA, TUBGCP4, C1GALT1C1, NPR3, BCKDK, KRT6C, RFLNB, PIP5K1A, DNAJC16, POU3F3, ALDH1L2, TMEM14B, SMARCA2, LYPD6, STK17B, SELENON, ALDH5A1, EFS, CLN3, COA4, IL27RA, PPP2R5C, CCDC25, HLA-DPA1, WSB1, C4A, TIGD2, UBE2K, PPDPF, KRT6B, VSIR, EGLN3, NDUFC2, ARRDC4, ATP8A2, TJP3, PTPA, SHROOM3, RSAD1, LAMP2, ALOX5AP, PPIP5K2, CCNI, MRPL54, THEMIS2, NUS1, CREB3L2, AP3M2, FBXO4, BDH1, PPP4R3A, CNNM3, SDR42E1, SRP9, FAM171A1, RCBTB1, RIPK3, GYPC, ANKFY1, MYLIP, TMEM248, CHST11, ZNF431, RER1, REEP6, PIK3IP1, AQP1, MAST2, ARSD, IKBIP, DCXR, KIF14, NDRG2, AAMP, MS4A7, SLC44A2, PHKB, CDC7, BLVRA, TTC3, USP39, UBD, PRRX2, CDC42EP1, WDR11, GALNT11, RAB26, SFRP1, SUSD2, SLC16A1, SCYL1, TMEM87B, PPIP5K1, ROCK2, LIG3, ZBTB42, HAUS7, DSG3, FN1, SYNPO2, DPM1, TNFRSF10B, SCUBE3, MRTFB, CENPC, SCRG1, ASAH1, RLIG1, TMEM231, SFT2D2, ATE1, EMC8, CNNM4, CHI3L1, MARVELD2, TET1, DNAJB14, PLEKHA6, EFNA5, VRK1, SECISBP2, GEM, ERRFI1, PUM3, HECTD2, IDH3A, ZNF280D, SRXN1, CCAR2, LPGAT1, FRMD3, ZNF655, SLC2A10, FDFT1, FAM89A, CCNG2, DENND1C, CENPL, NRIP1, COX15, DBN1, SLC5A6, CXCL11, ZNF101, FAN1, SRD5A1, SCAMP1, RHOT1, TUB, HDDC2, H4C8, PTPRK, TNFRSF21, DAPK1, SLC27A4, FMNL2, GPR108, SLMAP, APH1A, KRT14, FADS2, RIDA, ACACA, EIF4G1, DCAF4, JKAMP, ZFYVE16, COX16, LTA4H, CACUL1, SRRM2, FYCO1, ZNF577, NRP1, PTPRA, PLK1, SAR1B, PDK1, THAP6, ZNF844, RGS5, ARHGAP35, DNAJC14, BBS4, CHD6, ZNF75A, ZNF626, TMEM79, YIPF4, STS, TTC39C, LMBRD2, RAB18, TMEM150A, ACAP1, VAPA, ADI1, PEX7, SYTL2, SLC43A3, MACROH2A2, PRKCA, SIPA1L1, PLEKHG1, CTTN, MTSS2, LARGE1, CERKL, PNPT1, CRBN, NXN, SMARCE1, KCNN4, TANC1, CACFD1, BLTP1, REL, AP3M1, PDIA6, PPP6C, TRIM2, ITM2B, AIF1L, KRR1, IFRD1, PTPDC1, PTP4A1, UPP1, DDR2, BCL2A1, NSMCE4A, ZNF576, SMARCA5, EPHB3, MEAF6, CLTC, PLOD1, IKBKE, SCIN, LANCL2, SNX5, H4C13, TMEM179B, SYDE2, ZNF100, FBP1, COX18, GRPEL1, CALCOCO2, ZNF462, PYCARD, SH3BP4, ECI2, IQGAP2, RUFY2, ITPR2, TOX3, LIMK2, KRT15, RMND1, EN1, BBS10, CERT1, CAPN6, NXT1, PBXIP1, ERO1B, DDX19A, PPP6R3, S100A2, ZFP14, SEPHS1, VAMP7, NCOR1, CDKL5, ZNF189, UBQLN1, TPGS1, COMMD1, GPD1L, FBXW11, SCAF11, OLFM2, SUN2, HSPB1, CBX2, IFT25, RNF2, SEMA6B, CLEC3A, ZBTB5, CMC2, MATCAP2, MAP9, AREG, ODR4, ARL8B, ARL17B, SPATA13, MAGED1, MDFI, CHST15, TSLIG3C, MMD, DEK, CEP170, LFNG, ZNF490, CHRNA5, CERS4, TMEM135, CLDN1, ULK2, ARL17A, BIN1, SYNM, HJURP, WDR73, MANF, HAUS8, TTC39A, KRAS, FABP7, PRKDC, MYNN, DSC3, RASD1, RAB11FIP4, ITPRID2, BPTF, EIF4H, CTSV, CYB5A, TP53RK, PTK2, RNF135, RASSF5, SERF2, PAQR3, CANT1, TNFAIP3, NFIB, CDCA8, AGL, PI4KB, ANKRD30A, GLA, H2BC3, PIEZO1, H3C4, TUSC3, TZMP1, CBR1, MTUS1, CASD1, LONRF2, SLC66A3, MRC1, SAP30L, VWA2, ALDH3B2, DSC2, UQCR11, TMEM268, TEN1, SLC4A8, FBXW2, SYAP1, NCAPG2, NDUFA3, PPT1, S100B, TMEM65, YPEL5, STN1, CRB3, PLEKHB2, LDLRAD3, CEP170B, EPS8L1, FOXC1, DNAJC21, UQCRQ, NDUFA5, PTPN12, YPEL2, MANEAL, GATM, NUMBL, ZNF385A, AKAP10, ZNF24, TCF7L1, PCMTD2, WDR44, CPE, FBXL5, ADNP, CCDC39, SERTAD4, DENND1B, RAB6A, CLEC14A, BOP1, H2AC4, ALDH3A2, RAB1B, EPB41L4A, SHPK, MAPKAPK5, KRTCAP2, FAM174B, PNPLA4, CYP4V2, BLTP3B, SHISA2, URGCP, POLL, SUDS3, H2AC11, DTWD1, AMD1, ASF1A, TFAM, ATP6V1C1, PRKACB, SLC6A14, ZDHHC13, ABCA6, ACTR3, APMAP, CDT1, PRCC, PHKA2, MGAT4A, PRR15, CHI3L2, SYNC, S100A14, MIEF2, ZNG1E, COG1, STK38, PXDN, PCBP2, ANLN, ABCC5, TANC2, CACNG4, GPRC5C, JPH2, COPS2, MMP1, TMEM187, RASD2, FAAH, TTK, SCGB2A2, NDUFS8, ACOX1, SDHAF3, TOM1L2, SMAD3, DHCR24, SAMD12, MYCBP, TMEM214, CTC1, MORF4L2, TSTD1, TOMM40, ELMOD2, STRAP, KIF16B, PTPN13, ZNF429, LRRC8A, DHRS13, ZNF615, KRT5, ACSL3
